Gene lists read by software from the paper's tables and supplementary files (Rummagene). Names were converted to human gene symbols, whatever the organism studied; row order is not kept.

Genes (10): AMER1, ARID1A, ATM, BRAF, FBXW7, PIK3CA, PTEN, SMAD4, SOX9, TCF7L2
Column: 41586_2025_9762_MOESM18_ESM.xlsx-ED_Fig_10d-Gene

Paper: PMC12804087
